Paper: PMC5395849
Source: Rummagene, which extracts columns of genes from supplementary tables. Genes are given as human symbols even where the study used another organism, and not in the table's order.

Column: 12885_2017_3251_MOESM4_ESM.docx-0-Gene_ID
Caption: a total of 256 genes were found significantly differentially expressed, including 72 downregulated and 18**4**  Up-regulated genes in responders (184 genes) (DOCX 32 kb)
Genes (174): ADAM22, ADCY1, ADD2, ADGRA1, AK5, ALDOC, ANK3, ANKS1B, ARFGEF3, ARPP21, ASIC1, ATCAY, ATP1A2, ATP1A3, ATP2B2, B4GALT6, BCAN, BEX1, BSN, C11orf87, CACNG3, CADM2, CALB2, CAMSAP3, CARNS1, CASKIN1, CDK5R2, CDKL5, CELF3, CELSR3, CERCAM, CIT, CKB, CKMT1B, CLASP2, CLCN4, CNP, CNTN1, CNTN2, CPLX2, CREG2, CSPG5, DCX, DLG2, DLGAP1, DNM3, DOC2A, DPP10, EEF1A2, ELAVL2, ELAVL3, ELFN2, ENC1, ENPP2, EPHB6, FBXL16, FGF12, GABBR2, GABRB2, GABRG2, GAS7, GNAO1, GNG3, GNG4, GPR17, GRIN1, HCN2, HOOK1, HSPA12A, INA, KCNA2, KCNH7, KCNJ10, KCNQ5, KIF1A, KIF3C, KIF5A, KIF5C, KLHL32, L1CAM, LDOC1, LRRC4, MAGI2, MAP2, MAPK8IP2, MAST1, MAST3, MBP, MDGA2, MICAL3, MOBP, NCAN, NCDN, NDRG4, NECAB1, NECTIN1, NETO1, NEUROD2, NEXMIF, NKAIN1, NLGN3, NMNAT2, NRGN, NRXN1, NRXN2, NXPH1, OLFM1, OMG, PACSIN1, PCDH7, PCLO, PFN2, PGAP4, PHF24, PHYHIP, PHYHIPL, PLP1, PPP1R16B, PPP3CB, PPP3R1, PRKAR1B, PRKCB, PRKCE, PRKCZ, PRR18, PRR36, PTPN5, PTPRN, PTPRT, RAB3A, RAB3C, RAB6B, RBFOX1, RNF11, SCAMP5, SCG3, SCN2A, SCN3B, SEPTIN3, SERTM1, SEZ6L, SH3GL2, SLC17A7, SLC25A23, SLC4A10, SLC8A2, SNAP25, SNCB, SOX10, SPTBN2, ST8SIA3, STMN2, STOX2, STXBP1, STXBP5L, SULT4A1, SYN1, SYN2, SYT1, SYT13, TMEM130, TMEM151A, TMEM151B, TMEM35A, TMOD2, TRIM2, TSPAN7, TSPYL4, TUBB4A, UNC5A, VSNL1, WASF1, XK, ZDHHC22

Column: 12885_2017_3251_MOESM4_ESM.docx-0-Gene_Name
Caption: a total of 256 genes were found significantly differentially expressed, including 72 downregulated and 18**4**  Up-regulated genes in responders (184 genes) (DOCX 32 kb)
Genes (173): ADAM22, ADCY1, ADD2, ADGRA1, AK5, ALDOC, ANK3, ANKS1B, ARFGEF3, ARPP21, ASIC1, ATCAY, ATP1A2, ATP1A3, ATP2B2, B4GALT6, BCAN, BEX1, BSN, C11orf87, CACNG3, CADM2, CALB2, CAMSAP3, CARNS1, CASKIN1, CDK5R2, CDKL5, CELF3, CELSR3, CERCAM, CIT, CKB, CKMT1B, CLASP2, CLCN4, CNP, CNTN1, CNTN2, CPLX2, CREG2, CSPG5, DCX, DLG2, DLGAP1, DNM3, DOC2A, DPP10, EEF1A2, ELAVL2, ELAVL3, ELFN2, ENC1, ENPP2, EPHB6, FBXL16, FGF12, GABBR2, GABRB2, GABRG2, GAS7, GNAO1, GNG3, GNG4, GPR17, GRIN1, HCN2, HOOK1, HSPA12A, INA, KCNA2, KCNH7, KCNJ10, KCNQ5, KIF1A, KIF3C, KIF5A, KIF5C, KLHL32, L1CAM, LDOC1, LRRC4, MAGI2, MAP2, MAPK8IP2, MAST1, MAST3, MBP, MDGA2, MICAL3, MOBP, NCAN, NCDN, NDRG4, NECAB1, NECTIN1, NETO1, NEUROD2, NEXMIF, NKAIN1, NLGN3, NMNAT2, NRGN, NRXN1, NRXN2, NXPH1, OLFM1, OMG, PACSIN1, PCDH7, PCLO, PFN2, PGAP4, PHYHIP, PHYHIPL, PLP1, PPP1R16B, PPP3CB, PPP3R1, PRKAR1B, PRKCB, PRKCE, PRKCZ, PRR18, PTPN5, PTPRN, PTPRT, RAB3A, RAB3C, RAB6B, RBFOX1, RNF11, SCAMP5, SCG3, SCN2A, SCN3B, SEPTIN3, SERTM1, SEZ6L, SH3GL2, SLC17A7, SLC25A23, SLC4A10, SLC8A2, SNAP25, SNCB, SOX10, SPTBN2, ST8SIA3, STMN2, STOX2, STXBP1, STXBP5L, SULT4A1, SYN1, SYN2, SYT1, SYT13, TMEM130, TMEM151A, TMEM151B, TMEM35A, TMOD2, TRIM2, TSPAN7, TSPYL4, TUBB4A, UNC5A, VSNL1, WASF1, XK, ZDHHC22, ZNF488

Column: 12885_2017_3251_MOESM3_ESM.docx-0-Gene_ID; 12885_2017_3251_MOESM3_ESM.docx-0-Gene_Name
Caption: including 72 downregulated and 184 upregulated genes at the time of progression (Additional file **3**)  Down-regulated genes in responders (72 genes) (DOCX 21 kb)
Genes (68): ACTA2, ADAM12, ADAP2, ANXA2, ARAP3, ARPC1B, ATP6V0D2, BGN, BNC2, BTN3A2, C1QB, CAVIN1, CCDC102B, CD248, CD300E, CD4, CDKN1A, COL1A1, COL1A2, COL3A1, COL4A1, COL4A2, COL5A1, COL6A3, CRISPLD2, EBF2, ENG, F2R, FCGR2A, FN1, FSTL1, FYB1, HMGA2, HMOX1, HSPG2, IGFBP3, IGFBP4, IL1RAP, ITGA1, ITGA5, ITGA7, LAMA4, LAMB1, LOXL2, LYPD1, LZTS1, MCAM, MDK, MMP13, MMP14, MX2, MYO1B, RBM47, RUNX1, RUNX2, SERPINE1, SERPINH1, SH2B3, SLC11A1, SPI1, SPRY4, STAB1, STARD8, TGFBI, THBS1, TIMP1, XAF1, YBX3
